Paper: PMC3672201
Source: Rummagene, which extracts columns of genes from supplementary tables. Genes are given as human symbols even where the study used another organism, and not in the table's order.

Column: pone.0066284.pdf-0-Unnamed_0
Genes (29): ADIPOR1, ADIPOR2, AKT1, BAX, BCL2, BRCA1, CCND1, CDH1, CYP19A1, ESR1, ESR2, IGF1, IGF1R, IL6, INS, INSR, LEP, LEPR, MAPK1, MMP2, MMP9, MYC, PGR, PPARA, PPARG, STAT3, TNF, TP53, VEGFA
